Paper: PMC4289115 (part 7 of 16)
Source: Rummagene, which extracts columns of genes from supplementary tables. Genes are given as human symbols even where the study used another organism, and not in the table's order.

Column: NIHMS636733-supplement-1.xlsx-Supplementary_Table_7-Unnamed_195
Caption: We searched publically available databases, published reports, and our unpublished sequencing data (**Supplementary Table 1**)
Genes (59): ADGRE2 CCNE1 CD36 CD79B CRADD CYB5D1 DDX18 DDX21 DHX15 ECT2 ERCC3 FADS3 FKBP11 FLVCR2 FN1 GYPC HSPA4L ICA1 IMMT IMP3 KCNH6 KRT4 LRPPRC MAN1A1 MMP24 NCKAP1 NCOA2 NHP2 NRXN3 OSGIN2 PARP3 PCCA PDCD1LG2 PGP PHF5A PLK1 POLE2 POLR3B PPARG PPP2R2A PTK7 RAD1 RALGDS RCL1 RHOBTB3 RYK SUZ12 TIAL1 TINF2 TMED10 TRIM47 TUBB2A VASP VPS54 VTN ZFP36L1 ZNF32 ZNF43 ZNF764

Column: NIHMS636733-supplement-1.xlsx-Supplementary_Table_7-Unnamed_196
Caption: We searched publically available databases, published reports, and our unpublished sequencing data (**Supplementary Table 1**)
Genes (58): CCNE2 CD46 CD96 CRAT CRY1 DACH1 DDX19A DDX31 DHX30 EFHC1 ENTPD4 ERH FANCF FOXA3 G0S2 H1-10 IDH2 IFT25 IVD KIF19 KRT85 LPAR3 LRRFIP2 MAP7D2 MMP7 NCOA1 NCOA4 NIP7 NR4A3 NTF3 PAK1IP1 PAX2 PCCB PDE2A PHB1 PHKG2 PLK2 POM121 PPCS PPP6R2 PRB3 PXDN RAD21 RCC1 RECQL4 S100A11 SERPINB2 TAF13 TKT TOB1 TOP1 TRMT61A TUBB3 VWA1 XYLT1 YRDC ZNF148 ZNF652

Column: NIHMS636733-supplement-1.xlsx-Supplementary_Table_7-Unnamed_197
Caption: We searched publically available databases, published reports, and our unpublished sequencing data (**Supplementary Table 1**)
Genes (60): CCNF CD47 CDC123 CREB1 DAZAP1 DDX24 DDX46 EIF4E EPB41L3 ESPL1 FBXO5 FLT1 FSIP1 GABARAPL1 H2AZ1 HSPD1 IER2 IVNS1ABP KLF10 KSR1 LARS2 LPGAT1 LSM1 MAPK6 MPZL2 NCOA6 NF1 NIPSNAP1 NRCAM NYNRIN PANK1 PBX1 PCK1 PHF19 PHPT1 PIWIL1 PLPP3 PMEPA1 PPIG PRDX3 PRDX6 RAB21 RAF1 REEP1 RHOA RNF167 S1PR4 SF3A3 TBC1D12 TLR1 TOMM20 TOP2A TSEN54 USP13 WNT11 YBX3 ZNF267 ZNF331 ZNF84 ZPR1

Column: NIHMS636733-supplement-1.xlsx-Supplementary_Table_7-Unnamed_198
Caption: We searched publically available databases, published reports, and our unpublished sequencing data (**Supplementary Table 1**)
Genes (57): ADGRL2 CCNG1 CD55 CDC14A CREBL2 CSE1L DBR1 DDX31 DDX59 DLAT ELP3 EPOR ETFA FKBP11 FOXQ1 FUCA1 GALT HADHA HSPE1 IGSF3 KLF6 LARS2 LBP LCAT MAL MED28 MRAP2 NCOR1 NF2 NLN NRP1 OAS1 PARD6B PCDHB1 PCK2 PHGDH PICK1 PLA2G3 POLA2 PPP2R1B PRKCH PRKD3 PSD4 RAB4B RALA RET RIN2 RNF183 SATB1 SF3B1 TCHH TLR6 TOP2B TRPV6 TSKU USP34 ZNF43

Column: NIHMS636733-supplement-1.xlsx-Supplementary_Table_7-Unnamed_199
Caption: We searched publically available databases, published reports, and our unpublished sequencing data (**Supplementary Table 1**)
Genes (55): CCNH CD59 CDC20 CRIPT CSF1R DCAF13 DDX54 DENND1B DLG5 ENOSF1 ERAP1 EWSR1 FKBP2 FRMD4A FUT9 GAS2 HAUS4 ID1 IKBKB KLHL22 LDLR LGALS3 LMF2 LPL MANF MEF2A MRPL19 NDFIP1 NFKB2 NME2 NTM OLFML2A PCNA PCSK2 PDK4 PIGW PIP5K1A POLR2L PPP2R5C PRKRA PRMT1 PTGR1 RAB29 RAN RGS16 RIT1 SATB2 SGK1 TESK2 TNPO3 TOP3A TUBB2B UBXN8 VAV1 ZNF711

Column: NIHMS636733-supplement-1.xlsx-Supplementary_Table_7-Unnamed_200
Caption: We searched publically available databases, published reports, and our unpublished sequencing data (**Supplementary Table 1**)
Genes (55): CCNT2 CD63 CDC7 CSF3R DCAF4 DEAF1 DEPTOR DMAP1 ERGIC2 ERN2 EXO1 FLOT2 FUT8 FXYD3 GBF1 HBB IFI44 IKZF2 KLK1 LILRA1 LMF2 LONP1 LRP12 MAP2K1 MSI2 NDUFB6 NIN NME4 NTRK3 P2RX1 PDE3A PDXP PGM1 PIR PLAUR PLPBP POLM PRC1 PRKCD PRPF8 PTGS1 RABGEF1 RAP1A RIMS4 RNASE1 RXRA SAV1 SIK3 TFRC TOB1 TOP3B UBIAD1 UGT2B15 XPO7 YBX3

Column: NIHMS636733-supplement-1.xlsx-Supplementary_Table_7-Unnamed_201
Caption: We searched publically available databases, published reports, and our unpublished sequencing data (**Supplementary Table 1**)
Genes (55): CCT2 CD7 CDH8 CSDE1 CTBP2 DCAF8 DEF8 DHX29 DNAJB12 ERRFI1 ESPL1 EXOG FRY FZD1 FZD4 GCDH HDAC9 IFI44L IL13RA1 KRAS LILRA4 LONP1 LSM5 LYPLA2 MAP2K3 MICA MTDH NEK7 NONO NOTCH1 OR2B6 PCDHB1 PDE6B PEBP1 PGRMC1 PLVAP PMEPA1 POLR2F PRELID1 PRRC2B PRRG4 PRRX1 PXDN RABIF RAP1B RNASE6 RNF144A S100A7 SEC23IP SKP2 THAP11 TOPBP1 UHRF1 WWP2 XRCC5

Column: NIHMS636733-supplement-1.xlsx-Supplementary_Table_7-Unnamed_202
Caption: We searched publically available databases, published reports, and our unpublished sequencing data (**Supplementary Table 1**)
Genes (54): CCT3 CD82 CDK1 CSF2RB CTDSPL DCBLD2 DEPDC7 DNAJC11 ETS1 EXO1 EXOSC8 FTH1 G0S2 GAB1 GIT2 HEMK1 IFIT1 IL1R1 KREMEN1 LILRB3 LTN1 LYPLA2 MAOA MAPK8 MID1 MUC1 NEMF NOP10 NPM1 OR2C1 PCDHGB6 PEPD PIK3C2B PIK3R1 PLXNB3 PNP PPARD PRKDC PRSS3 PSMB8 PYGB RAD51AP1 RAP1GDS1 RPA2 RPP40 SAMD15 SLC12A2 SLC49A4 TMF1 TP53 TPST2 UNC119 XBP1 ZNF93

Column: NIHMS636733-supplement-1.xlsx-Supplementary_Table_7-Unnamed_203
Caption: We searched publically available databases, published reports, and our unpublished sequencing data (**Supplementary Table 1**)
Genes (55): CCT4 CD84 CDK13 CST5 CTNNB1 DCTPP1 DFFB DLG5 DNAJC16 ETV5 EZH2 FABP1 FTSJ1 GABRB1 GADD45G GLG1 HFE IFNGR2 INHBB LCP2 LIPC LUC7L3 MAOA MAOB MAPKAPK2 MIOS MSRB1 MXI1 NF1 NOP2 NR4A3 PCDH8 PCYT1B PGM3 PKLR PLAC8 PODXL POLM PPM1G PRPF3 PSMB9 PSMC3IP PTK2 PYROXD2 RARS1 RB1 RRP12 RSU1 SCARB1 SLC7A1 TP53BP1 TRAF3 TRIM27 UNC5A ZNF22

Column: NIHMS636733-supplement-1.xlsx-Supplementary_Table_7-Unnamed_204
Caption: We searched publically available databases, published reports, and our unpublished sequencing data (**Supplementary Table 1**)
Genes (53): CCT5 CDC123 CDKL1 CSTB CTPS1 DCUN1D5 DHCR24 DNAJB9 DNAJC6 EXOSC6 FABP5 FADD FXR2 GAL GALNT1 GLRX H1-2 IGF2BP3 INPP1 LGALS9 LYAR MAOB MAST1 MOK MYEF2 NFU1 NRAS NT5DC2 PCDH9 PDE11A PHF2 PLA2G2A PLBD1 POLE2 PPBP PPP1R12C PRSS23 PSME3 PTGES PTPN1 QPRT RASA1 RGS20 RO60 RTKN S100A10 SCD5 SERPINB1 SLCO2B1 TP53I3 TRIM33 UST ZNF32

Column: NIHMS636733-supplement-1.xlsx-Supplementary_Table_7-Unnamed_205
Caption: We searched publically available databases, published reports, and our unpublished sequencing data (**Supplementary Table 1**)
Genes (53): CCT6A CDC16 CDKN2C CSTF3 CTSC DCXR DHCR7 DNAJC1 DNAJC8 F11R FADS1 FZD5 GALNT10 GALNT6 GLUD1 H2AC6 IGSF3 INPP4A LGR4 LYPLA1 MAP3K1 MAT2B MBD3 MRPL13 MZF1 NFYB NSD1 NTHL1 OTULINL PCP4 PDE6B PIGC PLCG2 PLXND1 POMP PPP1R14D PPP6R2 PSMB6 PSMG1 PUM1 RAB20 RAI14 RBBP4 RGS3 RUVBL1 S100A11 SEMA4C SERPINF1 SMC3 TP63 TRIM52 TSC22D3 VWF

Column: NIHMS636733-supplement-1.xlsx-Supplementary_Table_7-Unnamed_206
Caption: We searched publically available databases, published reports, and our unpublished sequencing data (**Supplementary Table 1**)
Genes (53): CCT7 CDC23 CDV3 CTDSP1 CTSH DDI2 DHODH DNAJC10 DNAJC9 ELP1 FAM110A FAM76A GABARAP GALNT12 GBP3 GLUD2 HLTF INPP5A LILRA5 LYRM7 MAST1 MCCC1 MDH2 MRS2 N4BP2L2 NFYC NTRK1 NUDCD2 PDE2A PGLYRP1 PIK3AP1 PLAAT4 PLG POP7 POU4F2 PPP1R15A PPP4R3B PPRC1 PSMC3IP PSPH PUM2 RALA RCN2 RHOBTB1 S100A13 SBNO2 SERPINA5 SERPINH1 TP73 TST TTBK2 UBALD2 WDR46

Column: NIHMS636733-supplement-1.xlsx-Supplementary_Table_7-Unnamed_207
Caption: We searched publically available databases, published reports, and our unpublished sequencing data (**Supplementary Table 1**)
Genes (52): CCT8 CDC27 CEACAM4 CTSC CTSK DDX10 DHRS9 DNAJC12 DNALI1 FAM111A FANCI GABPA GALNT3 GCH1 GMPR HNMT IL10RB IQSEC1 LILRB3 MACC1 MB MDH2 ME1 MTAP NAA38 NHLRC2 NTRK3 NUP107 PCED1A PEG3 PIK3C2B PKIB PLGLB2 PPFIA2 PQBP1 PRDM1 PSMD2 PTBP1 QKI RBBP5 RBFOX2 RCOR1 RIN2 SCARB1 SETMAR SFXN2 SLA SOD2 TREX1 TTF1 TUBA1B WFS1

Column: NIHMS636733-supplement-1.xlsx-Supplementary_Table_7-Unnamed_208
Caption: We searched publically available databases, published reports, and our unpublished sequencing data (**Supplementary Table 1**)
Genes (51): ANOS1 CAVIN1 CD180 CDC37 CEBPZ CTSF CTTN DDX18 DHX30 DOCK7 DPH2 EEF1AKMT3 FBL GAK GAN GCLM GNAS HNRNPDL IMPA1 MBD3 ME2 MTERF3 NADSYN1 NIBAN1 NNT NUMA1 NUSAP1 PELI2 PIP5K1C PLAAT3 PNPLA4 PPFIA3 PRAG1 PRDM14 PRRC2A PRSS23 PTGFR RAB11A RBM4 RBPMS2 RFC2 RIT1 SCNN1A SIDT1 SLBP SLF2 SPA17 TREX2 TUBA4A TUBGCP4 WWC1

Column: NIHMS636733-supplement-1.xlsx-Supplementary_Table_7-Unnamed_209
Caption: We searched publically available databases, published reports, and our unpublished sequencing data (**Supplementary Table 1**)
Genes (51): CD19 CDC42BPA CELF1 CUL4A CUL5 DDX19A DHX33 DPAGT1 DUSP10 ENTREP3 FBLN1 GALC GATA2 GDNF GOSR2 IPO5 KCNMA1 MATN2 MCAT ME3 MFN1 MTOR NAV1 NOL7 NUP214 ORC1 PFKFB1 PLAAT1 PLBD1 POLD4 PRG3 PSMA1 PTBP1 PTTG1 PUM1 RAB14 RCBTB1 RCC1 RETREG1 RFC4 RLN2 SCNN1B SGK3 SKAP1 SLC1A5 SPRY2 TINCR TWF2 UBA1 USP6NL XBP1

Column: NIHMS636733-supplement-1.xlsx-Supplementary_Table_7-Unnamed_210
Caption: We searched publically available databases, published reports, and our unpublished sequencing data (**Supplementary Table 1**)
Genes (53): CD1A CDC42EP3 CENPA CUTA CX3CR1 DDX21 DHX37 DPF2 DUSP5 FAM3A FDFT1 GCLC GEM GFPT1 GPHN HSD17B8 IPO7 LTA MATR3 MDH2 MFN1 MKRN3 MX1 NBN NPEPPS NUP98 OTX2 PIWIL1 PLAGL1 PLEKHH3 POGLUT3 PON3 PRDM12 PRL PSMA3 PUS1 RAB14 RAB1A RAD51 RCC1 RGS4 RHOBTB3 RNF103 SEC14L2 SH3BGR SINHCAF SLC16A3 SLC2A1 SPSB1 TYK2 UBE2A VAC14 XRCC3

Column: NIHMS636733-supplement-1.xlsx-Supplementary_Table_7-Unnamed_211
Caption: We searched publically available databases, published reports, and our unpublished sequencing data (**Supplementary Table 1**)
Genes (53): CD1C CDC5L CENPC CWC27 DDX24 DHX57 DPYSL4 DUSP6 EOLA2 FDPS GDAP1 GFPT2 GLCCI1 GPR137 HSP90AB1 IRS1 KDELR2 LZTS1 MBNL1 ME2 MFN2 MNDA MX2 NCALD NPTN NXPE3 OLIG2 PA2G4 PIMREG PLA2G3 PLK1 PNMT PPP2R1B PROC PRRX1 PSMA4 QTRT1 RAB31 RABGAP1 RANGAP1 RFWD3 RIF1 RIN2 RNF38 SEMA3B SH3BP5 SLC2A5 SLC39A4 SRRM1 UBA3 UBE2B VEGFA ZNF185

Column: NIHMS636733-supplement-1.xlsx-Supplementary_Table_7-Unnamed_212
Caption: We searched publically available databases, published reports, and our unpublished sequencing data (**Supplementary Table 1**)
Genes (53): CD22 CDC7 CENPI CXCL16 CYB561A3 DDX31 DIMT1 DYNC1LI1 DYNLT3 FEN1 GDE1 GINS1 GLRX GPR153 HSPA2 ITGB5 KDELR3 LLGL2 MAGEA10 MBNL2 ME3 MINDY1 MIPEP MTARC1 MXRA5 NDRG1 NSFL1C OMD PABPC1 PLA2G4C PLK4 PODNL1 PRODH2 PROS1 PRSS2 PSMA6 RAB3D RABGAP1 RAD21 RBM19 RFX7 RIT1 RNGTT RWDD2B SACK1D SIAH2 SLC39A6 SMARCE1 SSB UBE2D2 UBN1 VLDLR ZNF703

Column: NIHMS636733-supplement-1.xlsx-Supplementary_Table_7-Unnamed_213
Caption: We searched publically available databases, published reports, and our unpublished sequencing data (**Supplementary Table 1**)
Genes (52): CD27 CDH1 CEP135 CXCL2 CYCS DDX46 DIXDC1 DYNC2H1 E2F7 FAN1 FGF8 GEMIN2 GINS2 GLTP GRHPR HSPD1 ITSN1 LMO2 MAGEC2 MCTP1 METTL17 MINDY2 MKRN2 MYBL1 NDUFS1 NSMCE4A PAFAH1B2 PALS1 PARP1 PLAT POC1A PPFIA3 PROM1 PRSS3 PSMB2 PTGR1 RAD1 RAF1 RANBP3 RBPMS RIF1 RNF2 S100A2 SH2B2 SLC1A4 SLC7A5 SP140 TAC3 UBE2D3 ULK1 WASHC5 WDR47

Column: NIHMS636733-supplement-1.xlsx-Supplementary_Table_7-Unnamed_214
Caption: We searched publically available databases, published reports, and our unpublished sequencing data (**Supplementary Table 1**)
Genes (51): CD2AP CDK2 CEP57 CXXC1 CYFIP2 DDX54 DKC1 EARS2 EBNA1BP2 FAN1 FANCA FOXM1 GGH GJB2 GNA12 GSTT1 HYAL2 ITSN2 MAP1A MCTP2 MFN2 MLH3 MRPL11 NAA15 NUDT21 PATZ1 PCNA PLAU POLDIP2 PROC PRY PSMB4 PSORS1C1 PTS RAF1 RANGAP1 RAPGEF2 RFC2 RLF RP2 RRAS RUBCN SCNN1A SH2D2A SLC22A5 SMAD2 SPINT2 TBC1D5 UBE2I UPF1 WDR82

Column: NIHMS636733-supplement-1.xlsx-Supplementary_Table_7-Unnamed_215
Caption: We searched publically available databases, published reports, and our unpublished sequencing data (**Supplementary Table 1**)
Genes (48): AREL1 CD37 CDK2AP1 CEP68 CYB561D2 CYP21A2 DEAF1 ECD EDEM1 FANCD2 FBXL13 FRG1 GINS1 GJC1 GOLT1B GSTT2 ID2 JAG2 MAT1A MDM2 MIPEP MLYCD MRPL13 NCAPG NEBL NUMB PAX3 PDCD2 POP4 PRODH PSMC1 PTGIS QDPR RAP1GAP2 RARS1 RASSF7 RFC3 RMND1 RPA1 RUNX1 SHB SLC26A2 SMARCD1 SPTBN1 TCF4 UBE2L3 UQCR11 WHAMM

Column: NIHMS636733-supplement-1.xlsx-Supplementary_Table_7-Unnamed_216
Caption: We searched publically available databases, published reports, and our unpublished sequencing data (**Supplementary Table 1**)
Genes (51): CD38 CDK7 CFLAR CYBA CYP2A6 DEF8 ECE1 EFCAB11 FANCG FCER1G FTSJ1 GINS2 GK GPR157 GTF2H3 ID4 KAT6A MC2R MEGF10 MKRN2 MPO MRPL15 NDC80 NET1 NUP133 PAX5 PDHA1 PNMA2 PPA2 PROP1 PSMC2 PTGFR PTGS2 RARRES2 RASSF7 RBBP6 RBM5 RFC5 RNF5 RPS15A S100A8 SERPINA5 SIAH2 SLC39A6 SPAG8 ST3GAL5 TFAP2A TMEM131L UBE2N USP1 YAF2

Column: NIHMS636733-supplement-1.xlsx-Supplementary_Table_7-Unnamed_217
Caption: We searched publically available databases, published reports, and our unpublished sequencing data (**Supplementary Table 1**)
Genes (51): ARFGEF3 CD40 CDK8 CHAF1A CYP51A1 CYTH2 DEPDC7 DLX4 ECHS1 EFHC1 FANCI FGD3 FUBP1 GLCCI1 GLRA3 GPR160 GTF3C1 IFT57 KATNB1 MEOX2 MLYCD MPST MRPL18 NDUFAB1 NFKBIZ ORC4 PAX7 PDIA4 PPAT PPBP PRRG4 PSMC3IP PTPRJ PTPRR RBBP6 RBCK1 RBMS1 RBP5 RHEB ROCK2 RPS6KA3 SAA1 SERPINH1 SIN3B SMPDL3B SRGN STAMBP TGM4 UBE2V2 USP15 YKT6

Column: NIHMS636733-supplement-1.xlsx-Supplementary_Table_7-Unnamed_218
Caption: We searched publically available databases, published reports, and our unpublished sequencing data (**Supplementary Table 1**)
Genes (51): CD47 CDYL CHAF1B CYP8B1 CYTIP DEPTOR DNAAF2 EDEM1 EGR1 FAM234B FBXL20 FIG4 FXN GLIS3 GLT8D1 GPR39 GYG2 IL11RA KDM5A MEPE MEST MPO MRPL20 MRPL57 NDUFAF3 NKTR OSBPL1A PAX8 PDPN PPM1D PRAG1 PRDM14 PRTN3 PSMD1 PTPRU PTTG2 RBM10 RFC4 RGN RHOD RPAP3 S100A11 SACS SLC10A3 SOX3 SRI STAT1 TIMM17A UNG VIM ZBTB1

Column: NIHMS636733-supplement-1.xlsx-Supplementary_Table_7-Unnamed_219
Caption: We searched publically available databases, published reports, and our unpublished sequencing data (**Supplementary Table 1**)
Genes (50): CCN1 CD79A CEP70 CHEK2 DAP3 DFFB DNAJA1 EED EIF1 FEM1B FILIP1L G3BP1 GLUL GMDS GRAMD4 HADHA IL12RB2 KHSRP KIAA1671 MFNG MIB1 MPST MRPL11 MRPL34 NDUFV2 NT5DC1 OSBPL8 PBX1 PHB1 PPP1R14C PSMD11 PSORS1C1 PVALB RBM14 RBMY1A1 RC3H2 RHOB RND3 RPS6KB1 S100A2 SAP30BP SGPL1 SLC1A4 SOX4 STK38 SUB1 TIPARP WAS WDR33 ZBTB33

Column: NIHMS636733-supplement-1.xlsx-Supplementary_Table_7-Unnamed_220
Caption: We searched publically available databases, published reports, and our unpublished sequencing data (**Supplementary Table 1**)
Genes (51): AGO4 CD79B CERS2 CHERP CYTL1 DAXX DHCR24 DNAJA4 EEF1G FEN1 GALNT1 GMIP GMNN GREB1L HADHB IMPDH2 KIF13B KIF2A MLLT10 MRPL12 MRPL39 MRPL57 NECTIN1 NMT2 NT5E OSTM1 PCM1 PHC1 PRC1 PRG3 PSMD12 PTPRCAP RBM15B RBMXL2 RFC3 RIPK1 RNASE4 RNF26 RRN3 SAP30 SCHIP1 SH2D1B SLC22A5 SLC49A3 SRI STX3 SUCLG2 TIPIN WRN XPC ZBTB6

Column: NIHMS636733-supplement-1.xlsx-Supplementary_Table_7-Unnamed_221
Caption: We searched publically available databases, published reports, and our unpublished sequencing data (**Supplementary Table 1**)
Genes (49): CD96 CETN2 CHKB DBI DHCR7 DNAJB1 EFCAB7 EIF3B FKBP1A GCH1 GMPS GNA12 GRIN2D HAUS5 ING3 KIFAP3 KLF3 MMP1 MRPL11 MRPL13 MRPL4 NOC2L P4HA1 PAFAH1B1 PCSK7 PHF5A PRDX1 PRL PSMD14 PTPRH PYHIN1 RBM33 RBP4 RGS14 RND3 RNMT SBDS SCAMP3 SCO2 SHROOM2 SLC25A25 ST8SIA4 SYNGR3 TAGLN TKFC TLE4 WRNIP1 XRCC5 ZFY

Column: NIHMS636733-supplement-1.xlsx-Supplementary_Table_7-Unnamed_222
Caption: We searched publically available databases, published reports, and our unpublished sequencing data (**Supplementary Table 1**)
Genes (49): CDC123 CETN3 CHMP7 CNOT9 DAZAP1 DBP DHODH DNAJB9 EFHD2 EIF5 FLAD1 GCSH GNB1 GNB1L GSDMD HDAC6 IP6K1 KLF7 MIER2 MMP10 MRPL12 MRPL15 MRPL40 NOP16 P4HTM PAIP1 PDE4DIP PIPOX PRDX4 PSMD2 PTPRU RAG1 RCC1 RDH5 RGS2 RNF4 RSF1 SCCPDH SDC1 SERPINB13 SIRPA SLC29A1 STARD13 TAP2 TAX1BP3 TNF XAB2 YY1 ZBTB35

Column: NIHMS636733-supplement-1.xlsx-Supplementary_Table_7-Unnamed_223
Caption: We searched publically available databases, published reports, and our unpublished sequencing data (**Supplementary Table 1**)
Genes (49): CDC14A CFDP1 CHRND DAZAP2 DCAF8 DHRS9 DNAJC11 EI24 EIF5B FOXK2 GEMIN2 GNG2 GNL1 H3-3B HEATR6 IPO5 KLF9 MMP19 MOB1A MRPL13 MRPL16 MRPL46 NPTX1 PANK3 PDGFB PLK1 PRPS2 PSME2 PTGS2 PYHIN1 RAMP3 RELN REXO1 RNF41 RPP40 RRAD RSRC1 SDHB SERTAD2 SLAMF7 SLC2A1 STC1 TARS1 TCF4 TENT4B TNFAIP3 XPA ZFP36L2 ZNF273

Column: NIHMS636733-supplement-1.xlsx-Supplementary_Table_7-Unnamed_224
Caption: We searched publically available databases, published reports, and our unpublished sequencing data (**Supplementary Table 1**)
Genes (50): CDC16 CFH CHST7 DCK DHX29 DOHH EIF1B ELANE FOXM1 GINS1 GNPAT GPD2 HDLBP HECTD3 KLHL7 KRAS MOCOS MRPL15 MRPL17 MRPS12 MTMR8 NMRK2 NRG1 PAPSS2 PCMT1 PDGFRA PLK4 PRSS3 PSME3 PTX3 RAMP3 RARRES2 RETN RHBG RPL13 RPS20 RRAS RXRA SDS SEC23IP SH3TC1 SLC12A7 SLC2A8 SUPT3H TCF4 TFF3 TNFAIP6 XPC ZMPSTE24 ZNF37A

Column: NIHMS636733-supplement-1.xlsx-Supplementary_Table_7-Unnamed_225
Caption: We searched publically available databases, published reports, and our unpublished sequencing data (**Supplementary Table 1**)
Genes (50): AGO3 CDC20 CFLAR CHUK DCTN3 DCTN6 DHX30 DPCD EME2 FRZB GIP GNS GTPBP10 HACD3 HELZ HEXIM1 ITM2A KRAS KTN1 MPPED2 MRPL16 MRPL18 MRPS17 MTOR NSMCE4A PARP8 PCMTD2 PDGFRB PLAAT4 POLD1 PSMC4 RASAL1 RBP4 RHEB RPN1 RRAD RRS1 SCAF11 SEC24D SELENBP1 SIRPA SLC16A4 SLC6A6 SUSD3 TCL1A THY1 TREM1 XRCC1 ZNF185 ZNF45

Column: NIHMS636733-supplement-1.xlsx-Supplementary_Table_7-Unnamed_226
Caption: We searched publically available databases, published reports, and our unpublished sequencing data (**Supplementary Table 1**)
Genes (52): ADGRE2 AGO4 CDC23 CGGBP1 CIAPIN1 DCTN4 DDB1 DHX33 DPP7 FLOT1 FXR1 GLMN GOLGA5 GUSB H1-2 HLA-DRB1 ITPKB KREMEN1 LAMP2 MRPL17 MRPL19 MRPS18A MTAP MYBL2 NT5E PCNP PCSK6 PER1 POLE2 PSMD11 PTPRK RBM17 RCAN2 RNASE1 RNF121 RPS28 RRAD RRAS2 RUSC1 SCARB1 SEC61G SELENOP SLC2A10 SLC7A2 SLCO2A1 SUSD4 TDRD7 TIMP2 TRIB1 XRCC2 ZNF217 ZNF593

Column: NIHMS636733-supplement-1.xlsx-Supplementary_Table_7-Unnamed_227
Caption: We searched publically available databases, published reports, and our unpublished sequencing data (**Supplementary Table 1**)
Genes (48): CAVIN2 CDC25A CHD1L CIITA DDB1 DDT DHX37 DPYSL2 EIF4EBP2 ENAH FLRT2 FYN GMPS GPN3 GXYLT1 HACD2 HLA-DRB4 JAM3 LAMP3 LARP6 MRPL18 MRPL2 MRPS18B MTHFD2 MYH13 NTN4 PDCD4 PDHB PHOX2B POLR2F RDH5 RIMS1 RNF181 RPS4Y1 RPS6KB2 RTP4 RUNX1 S100A11 SELENOW SERPINA3 SLC2A3 SLC7A5 SMARCA1 SYBU TES TMSB4X TUBA3C XRCC3

Column: NIHMS636733-supplement-1.xlsx-Supplementary_Table_7-Unnamed_228
Caption: We searched publically available databases, published reports, and our unpublished sequencing data (**Supplementary Table 1**)
Genes (49): CDC25C CHERP CIRSR DDX1 DDX21 DHX57 DRAM1 EIF4G3 ENTPD4 FOSL2 FZR1 GNA13 GPR132 HMGCL HMGCS2 KANK2 LBR LDLRAP1 MACROH2A1 MRPL19 MRPL20 MRPS2 MUC15 MYT1 NUDC PDE9A PEX11B PICALM POLR3K PTTG1 PUF60 REEP2 RNF207 RUNDC3B RYBP S100A2 S100A5 SCAMP1 SEC63 SERBP1 SERPINA6 SLC30A1 SLC7A6 SMOX SYT1 TFG TNFRSF1B USP46 XRCC4

Column: NIHMS636733-supplement-1.xlsx-Supplementary_Table_7-Unnamed_229
Caption: We searched publically available databases, published reports, and our unpublished sequencing data (**Supplementary Table 1**)
Genes (50): CDC27 CHIC2 CLASRP DDX10 DDX23 DIMT1 DUS3L ELAVL4 EPB41L3 FOXJ2 G2E3 GPSM3 HADH HMGCS1 HNRNPC KAT2B LFNG LPCAT3 MRPL2 MRPL22 MRPS34 MYO6 NCLN NHERF1 NUP58 PDK1 PEX19 PIK3CA POP7 PUS1 PXMP4 RACK1 RELN RNF214 RTP4 RYR2 S100A3 SAMD14 SAMD4A SCNN1A SEMA3C SERPINC1 SKP1 SLC33A1 SNAP25 SYT12 THUMPD2 TP53BP1 VPS37B XRCC5

Column: NIHMS636733-supplement-1.xlsx-Supplementary_Table_7-Unnamed_230
Caption: We searched publically available databases, published reports, and our unpublished sequencing data (**Supplementary Table 1**)
Genes (49): CDC45 CLCN7 DDX11 DDX3X DIXDC1 DUSP23 ELOVL1 EPOR FPR2 G3BP1 GNB3 GRK4 HAS2 HOPX HOXA10 KCNE4 LGALSL LUC7L3 MRPL20 MRPL24 MT2A N4BP2L2 NENF OAS3 PDK3 PEX3 PIM1 PPM1G PYCR1 QKI RETN RNPS1 RUNDC3B S100A7 SAC3D1 SAT1 SCG5 SELENOT SEPHS2 SERPING1 SLC25A1 SLC35A2 SMTNL2 SNRPB2 SYTL4 THYN1 TPM2 XRCC6 YRDC

Column: NIHMS636733-supplement-1.xlsx-Supplementary_Table_7-Unnamed_231
Caption: We searched publically available databases, published reports, and our unpublished sequencing data (**Supplementary Table 1**)
Genes (50): ATP23 CDC6 CHPT1 CLDN9 DDX17 DECR2 DKC1 DUSP3 EPB41 ERAP1 FRA10AC1 GADD45A GNL2 GSTO1 HAT1 HOXA5 HPN KCNS3 LHFPL2 LYST MRPL22 MRPL33 MTCH2 NAA15 NFATC1 OGFRL1 PDS5B PHF3 PLAG1 PPP4C RAB11FIP4 RABEPK RNASE1 RPL18 RYR1 SAE1 SATB2 SCGB1A1 SCGB1D1 SERBP1 SERPINE2 SHB SLC25A3 SLC37A1 SNX10 SNX24 TCN1 TIMM22 TRA ZC3H12A

Column: NIHMS636733-supplement-1.xlsx-Supplementary_Table_7-Unnamed_232
Caption: We searched publically available databases, published reports, and our unpublished sequencing data (**Supplementary Table 1**)
Genes (46): CDC7 CHST2 CLINT1 DDX18 DFFA DUSP4 EPHA10 ERGIC1 FSD1L GAS1 GNPAT GTF3C4 HAUS1 HOXB2 HPS4 KDM5B LIMA1 MACF1 MRPL24 MRPL34 MTHFD2 NADK2 NHLH1 OPN3 PFKFB3 PHKB PML PRDX1 RACGAP1 RRAGD S100A12 SAR1B SCGN SCHIP1 SEMA3A SFRP5 SHMT1 SIKE1 SLC38A6 SMAD2 SNX5 SPINK4 TEAD1 TIMM9 TRAF3 ZFP36

Column: NIHMS636733-supplement-1.xlsx-Supplementary_Table_7-Unnamed_233
Caption: We searched publically available databases, published reports, and our unpublished sequencing data (**Supplementary Table 1**)
Genes (48): CDH8 CISH CLK2 DDX3X DGCR6L DUT EPM2AIP1 ERGIC2 FTH1 GAS6 GOLIM4 GTF3C5 HAUS2 HOXC13 HSD17B2 KDM6A LIMCH1 MAD2L1 MRPL28 MRPL35 MTOR NAMPT NLRP3 OSTM1 PGK1 PIBF1 PMS1 PRIM1 RAD1 RAD51C RTKN RTN1 S100A7 SCN10A SCO1 SEC24B SEMA3B SGPP1 SLC10A1 SLC22A5 SLC39A4 SMAD4 SOBP SRM TFAP2C TLE1 TRAF5 ZFP36L1

Column: NIHMS636733-supplement-1.xlsx-Supplementary_Table_7-Unnamed_234
Caption: We searched publically available databases, published reports, and our unpublished sequencing data (**Supplementary Table 1**)
Genes (47): CDK1 CITED2 CLP1 DDX41 DHFR DLX4 DYRK2 EPS15 ERI3 GATA2 GPN1 H2AX HDGFL3 HS6ST2 HSPA4 LIMK2 MALT1 MRPL3 MRPL39 MTX1 NASP NNAT PALMD PGPEP1 PJA2 PMS2 PRIM2 RAD18 RFC4 RUNX3 SATB1 SCARF1 SCN7A SECISBP2L SFN SFRP5 SHROOM3 SLC16A2 SLC25A13 SLC39A6 SMAD5 SOD3 STC2 THSD4 TMEM131 TRIP10 ZWILCH

Column: NIHMS636733-supplement-1.xlsx-Supplementary_Table_7-Unnamed_235
Caption: We searched publically available databases, published reports, and our unpublished sequencing data (**Supplementary Table 1**)
Genes (47): CDK13 CKB CLPX DDX5 DHRS11 DNAAF2 DZIP3 ERI3 ERICH1 FYN GCLM GPR18 HELLS HSPA5 IDH3B LITAF MACROH2A1 MAN2A1 MATCAP2 MRPL33 MRPL4 MTX2 NOX1 PARP12 PHLDA1 PKN2 POU2AF1 PRMT1 RAD51 RND3 SAFB2 SCG3 SCGB1A1 SDS SERTAD2 SH2D2A SH3BP4 SIN3B SLC23A1 SLC26A2 SLCO3A1 SMARCC1 SPATA18 STK24 TIAM1 TMX1 TSPAN3

Column: NIHMS636733-supplement-1.xlsx-Supplementary_Table_7-Unnamed_236
Caption: We searched publically available databases, published reports, and our unpublished sequencing data (**Supplementary Table 1**)
Genes (47): CDK2 CLC CLTB DLD DNAJA1 EARS2 ERRFI1 EXOC6 G6PD GCSH GSPT1 H2AZ1 HEY1 IFI16 KIF3A LNX1 MAOA MRPL34 MRPL42 MUC5AC NBPF10 NOX5 PBK PIAS1 PKP4 PPARG PRMT3 RAD51C RIGI RNF5 SBNO2 SCG5 SCN10A SERPINB13 SFI1 SHCBP1 SHOX SIVA1 SLC23A2 SLC35A5 SMC1A SNAP23 SRPX2 STX1A TIPARP TOR1AIP1 TUBA4A

Column: NIHMS636733-supplement-1.xlsx-Supplementary_Table_7-Unnamed_237
Caption: We searched publically available databases, published reports, and our unpublished sequencing data (**Supplementary Table 1**)
Genes (47): CDK4 CLDND1 CNBP DEF6 DLK1 DNAJA4 EBF3 ESF1 EXOSC10 GADD45A GDF15 GSR H2BC12L HIP1 ICA1 IFT122 KIN MAP3K5 MRPL35 MRPL44 MXRA8 NCEH1 NPHP1 PDCD2 PIGP PON2 PRCC PROM1 RAD54L RPA3 SCAF1 SCN1B SCN7A SERPING1 SIAH1 SIGLEC15 SIVA1 SKP2 SLC2A2 SLC37A4 SMC4 SNCA ST6GAL1 SULT2B1 TMCO6 TP53 VCAN

Column: NIHMS636733-supplement-1.xlsx-Supplementary_Table_7-Unnamed_238
Caption: We searched publically available databases, published reports, and our unpublished sequencing data (**Supplementary Table 1**)
Genes (46): CDK5R2 CLEC2B CNGA3 DEGS1 DMAP1 DNAJB1 EBNA1BP2 ESYT2 FABP3 GINS2 GTF2A2 H6PD HIPK2 IDH1 IFT140 KLF11 MAP4 MRPL39 MRPL46 MYH11 NDUFS1 NPPA PDCD5 PIK3R1 PPP1R2 PRDM16 PRPS1 RAF1 RRM2 SCN2A SCUBE1 SDS SIAH2 SIDT1 SKA2 SLC25A11 SLC25A31 SLC35D1 SLC39A8 SMNDC1 SNX10 STK3 SUSD3 TMEM164 TRAM1 ZNF384

Column: NIHMS636733-supplement-1.xlsx-Supplementary_Table_7-Unnamed_239
Caption: We searched publically available databases, published reports, and our unpublished sequencing data (**Supplementary Table 1**)
Genes (44): CDK7 CLIC2 CNIH1 DFFA DNAI1 DNAJC11 EBP ETS1 FADS3 GINS3 GTF2B HADHB HLA-B IDH2 IFT46 KLF5 MAPKAPK5 MRPL4 MRPL48 MYL2 NPY2R PDE4DIP PITPNC1 PPP1R3D PRKAR1A PSMA5 RASL11B SCHIP1 SEC31B SELE SEMA3A SIT1 SLBP SLC1A5 SLC25A16 SLC5A5 SLC6A1 SLC6A8 SNRPF SNX11 STK38 SVIL TMPRSS3 TRIM13

Column: NIHMS636733-supplement-1.xlsx-Supplementary_Table_7-Unnamed_240
Caption: We searched publically available databases, published reports, and our unpublished sequencing data (**Supplementary Table 1**)
Genes (45): CDKN2C CLIC4 CNKSR2 DGCR6 DNAJC12 DNAJC4 EBPL ETV5 FAF1 GAS7 GMNN GTF2E1 HARS1 HMGA2 IER3 IGFBP1 KLHDC3 MRPL41 MRPL49 NAA38 NEDD1 NR0B2 PDHA1 PKD2 PPP2R5C PRRX1 PSMA7 RASSF2 SEC61A2 SELENBP1 SH2D2A SHCBP1 SLAMF1 SLC20A2 SLC38A10 SLC44A1 SLC6A12 SLCO4A1 SLK SNX24 SQLE SULF2 SYBU TMPRSS4 TRIM22

Column: NIHMS636733-supplement-1.xlsx-Supplementary_Table_7-Unnamed_241
Caption: We searched publically available databases, published reports, and our unpublished sequencing data (**Supplementary Table 1**)
Genes (46): CDKN3 CLNS1A CNOT1 DIABLO DNAJC8 DOHH ECE2 EXOSC5 FAM149B1 GATAD1 GNB1 GTF2E2 HAX1 HMGN2 IFT57 IL13RA2 KLHL21 MARK3 MRPL42 MRPL9 NCAM1 NETO2 NR6A1 PDLIM3 PLCG2 PPWD1 PSIP1 PSMB5 RBBP4 SEMA6B SERPINA10 SIGLEC15 SLC15A2 SLC22A11 SLC25A44 SLC39A4 SLC7A2 SLCO5A1 SMAD5 SMARCA2 SPOCK1 SRD5A1 SUSD4 SYNDIG1 TNNT1 TRIM44

Column: NIHMS636733-supplement-1.xlsx-Supplementary_Table_7-Unnamed_242
Caption: We searched publically available databases, published reports, and our unpublished sequencing data (**Supplementary Table 1**)
Genes (45): CDT1 CLPTM1 CNOT3 DKC1 DOK4 DPCD ECI2 EXOSC6 FHIP2A GBP3 GOLGA8A GTF2H4 IGFBP5 IL17RC KLHL24 LAMTOR5 MBD2 MRPL44 MRPS10 NDRG2 NEXN NHERF2 NUDT7 PDLIM5 PLEKHA1 PREPL PSMB6 PTEN RBBP7 SEMA6C SERPINB13 SLC25A31 SLC29A3 SLC35F2 SLC3A2 SLIT2 SMAD3 SMARCA2 SMARCA4 SPRR1B SRPK1 SYT12 TAF12 TOP1MT TRIP6

Column: NIHMS636733-supplement-1.xlsx-Supplementary_Table_7-Unnamed_243
Caption: We searched publically available databases, published reports, and our unpublished sequencing data (**Supplementary Table 1**)
Genes (45): CDV3 CLPX CNOT8 DOT1L DPH2 EEF1A1 F11R FAM168A GCC1 GOT1 GTF3A HCFC2 HPRT1 IGSF3 IL1R1 KPNA4 MBD4 MRPL46 MRPS11 NDRG4 NFIA OPRM1 PDS5A PLOD2 PRKAR1A PSMD14 PTPN11 RBL1 SERPINB3 SETD1A SLC30A4 SLC6A15 SLC7A5 SLCO2A1 SMAD7 SMARCD3 SMC5 SMPX SOX4 SRPK2 SRPX TAGLN TBC1D16 TOP2A TSPO

Column: NIHMS636733-supplement-1.xlsx-Supplementary_Table_7-Unnamed_244
Caption: We searched publically available databases, published reports, and our unpublished sequencing data (**Supplementary Table 1**)
Genes (45): ABRAXAS2 ADGRG6 CDX2 CMAS CNPY3 DPP7 DRAP1 EEF2K GFPT1 GFUS GTPBP1 HDAC6 HPSE IL13RA1 ING1 LAMA4 MBNL1 MRPL48 MRPS12 NDUFA5 NKTR OR1D2 PIGA PNISR PRKD1 PSME3 RABEP1 RBM38 SERPING1 SETD5 SLC3A1 SLCO4A1 SLPI SMAD7 SMC3 SMG1 SMURF2 SNAP25 SRSF1 SRXN1 STAM TBKBP1 TDO2 TPBG UBALD2

Column: NIHMS636733-supplement-1.xlsx-Supplementary_Table_7-Unnamed_245
Caption: We searched publically available databases, published reports, and our unpublished sequencing data (**Supplementary Table 1**)
Genes (46): CEBPG CMPK1 CNTN6 DMAP1 DRAM1 DSC2 EHBP1L1 EVA1B GGPS1 GPSM2 GTSE1 HSPA4L IL1R1 INTS6 LAMB2 MCL1 MRPL49 MRPS14 NDUFA6 NPAS3 OR3A3 PLAGL1 PNP PRKD3 PUDP PUS1 RAD51B RCAN1 SETDB1 SH3GL3 SIRAL2 SLC5A2 SLCO5A1 SMARCA2 SMC2 SMURF2 SMYD3 SNAP91 SNRNP35 SRSF10 STAG1 STEAP1 TBX2 TIMP3 TPD52L1 UBE2L6

Column: NIHMS636733-supplement-1.xlsx-Supplementary_Table_7-Unnamed_246
Caption: We searched publically available databases, published reports, and our unpublished sequencing data (**Supplementary Table 1**)
Genes (46): CCSER2 CEBPZ CNBP CNTRL DMTF1 DTYMK DUS3L EHD1 GKAP1 GRK6 H2AZ2 HEBP1 IFT25 INHBB INTS9 LAMP1 MCM3AP MRPL9 MRPS15 NDUFA8 NIBAN1 NR1D2 OR7C2 PLCB4 PPP1R9A PRKRA RAB34 RANBP17 REEP6 SF1 SIDT1 SLC6A14 SLIT1 SMG5 SNRNP40 SNRPN SNTB2 SOAT1 SOX10 SRSF3 STEAP1B STK17A TFF2 TLR2 TSKU UGDH
